Source: Rummagene, which extracts columns of genes from supplementary tables. Genes are given as human symbols even where the study used another organism, and not in the table's order.

Genes (19): CHUK, DAPK1, DCLK2, DYRK1B, EGFR, EPHB4, FGFR1, HIPK1, IGF1R, ITK, JAK3, KDR, LCK, MAP2K1, MAP4K1, MAP4K4, MAPK8, NEK1, NEK2
Column: IENZ_A_2542358_SM6677.docx-0-Target_1

Genes (14): JAK1, PAK2, PIM1, PKD2, PLK1, PLK2, PLK3, PLK4, ROCK1, RPS6KA1, SGK1, SRC, SYK, TEK
Column: IENZ_A_2542358_SM6677.docx-0-Target_2

Paper: PMC12344681
